Paper: PMC4725832 (part 1 of 3)
Source: Rummagene, which extracts columns of genes from supplementary tables. Genes are given as human symbols even where the study used another organism, and not in the table's order.

Column: srep19416-s1.xls-1_2_CyTargetLinker-Unnamed_15; srep19416-s1.xls-1_2_CyTargetLinker-Unnamed_19
Caption: Supplementary Dataset 1
Genes (977): ITPKC ZNF449 C5orf22 ABHD8 UBLCP1 LARP4B ARHGEF9 ATP6V0A2 CEP43 HAP1 GDF5 LRRC8B DOK6 RPS6KB1 PNRC1 FOXJ3 F11R PGGT1B PLP2 PPM1D NUP153 GINS3 INPP5J ZDHHC2 RREB1 RAB35 KLF12 RNGTT VCL KPNA6 SLC25A16 FAM120C ERG AGPAT3 SYT5 STRN SYT6 RIMS1 FCHSD2 FZD3 CNOT8 GGA2 NOL4 FLRT2 NR2C1 KLHL18 RAB11FIP4 SLC31A1 ZMAT3 TRIM33 RYK IGF1 CHD7 WDTC1 IL10 PITPNM2 PGM3 CENPP STK38L HEPACAM BDNF NRP1 DIRAS1 FAM131B CSRNP3 CBFA2T3 SAMD10 ZNF652 EXO5 RELA ANKRD28 ASXL1 MED12L TPCN1 RPAP2 VEGFA RBFOX1 SEMA4G KIAA1549L BEND6 FAM107B HPCAL4 BCL2L1 INO80D APC2 ABCB10 CCNA2 SLC5A3 NTM PTPRU ZNF148 DMXL1 SRSF1 OGN WNT7A ADCY9 SAMD12 SLC38A2 CNGB3 MED13L ZBTB43 ANKFY1 IDS GGT7 RIMOC1 SALL4 ZMIZ1 TMEM120B EYA2 RAB11FIP5 ILDR2 SH3BGRL2 PARVA BRCA1 TGIF2-RAB5IF TNRC18 ITCH PARM1 RNF6 GPR61 SKIDA1 ROBO1 SLIT1 CA7 CD164 DAZAP2 LAPTM5 PITPNA ANKH SKP1 SH3GLB1 CTNND2 HAS3 KBTBD8 SCAI HOXA1 C3orf80 NFIX FXR1 LARP4 AFAP1L2 SCARB2 TCF12 CALHM4 SPAG9 GJC1 ZFP90 GPR26 NTNG1 CAMK2G MBD2 UBE2H STIMATE MGAT4A RNF207 PKDCC RASSF3 RB1 CCNP CLDN22 SEPTIN10 SDK1 PPP2R2C EPPIN ZBTB40 OTX2 KCNA1 BMPR2 NDFIP2 TGFBR2 RSBN1 NR2C2 CALU PRICKLE2 GBA2 QTRT2 ATPAF1 CRLF3 KBTBD2 RBM25 CRY2 FAM199X PRDM16 PATL1 TCF4 CREBBP ARHGEF37 MAP3K13 MIER2 MTMR3 PPARGC1B GATA6 LRRC59 MAPKAP1 KCTD20 TMEM26 NFIB UBE2Z AKAP10 ZNF800 C1orf21 CCDC30 CISH EIF2AK1 LPGAT1 PRKAA2 WWP2 SHISA6 KLF16 CPLX2 TMX4 CACNA1E NUDCD3 ADCY2 PPARGC1A RNF144A KIAA1549 LTN1 TSPAN2 VXN CYP19A1 FBXO28 PDE4D WWP1 ZXDB ESR1 LCLAT1 KLF4 ATP2B2 MKNK2 AGO1 DNAJC5 SSX2IP STK11 TRMT13 POU6F1 CPEB3 PCDH11Y TMEM94 ZCCHC14 SLC38A4 ZRANB1 SCN5A DCK SACK1A MYCBP FBXO3 GBP5 EYA3 ADGRL2 SH3D19 MAU2 NLN ENPP6 CLDN8 RALGAPB CKAP4 TNK2 GOSR1 ST6GAL2 VWDE CDC14B FZD4 PLPPR5 CTNND1 MTRR RCHY1 TGFB2 PURB ORC4 SFMBT2 LRRC1 NUDT8 BTBD7 CHD5 ENAH HPN PARD6B SPTY2D1 ZFP91 AGPS IPO11 ACTC1 ARID4A GTPBP1 IGLON5 ISL1 UGGT1 UBE3A NIPAL3 MEF2D PEX5 SEC14L2 BCORL1 DPH6 HELLS UMPS KIF16B LPCAT1 ANKRD52 RIPPLY3 SPATA2 PARP1 PCMT1 SH2D5 PUS10 PDK4 CD2AP PRKCB ADRA2C NUBPL PAX2 CADM2 EPB41 SEC23IP SYNCRIP TLK1 HIPK2 SMG6 CCNY NSD2 GAB1 MAPK4 FADD U2SURP SMC1A EHF SCAF8 DIAPH3 NECAB1 PARD3 AHR ZNF398 SPTBN1 PPM1E PLXNC1 ESRRG PAN2 AKAP6 FBXL14 NR5A2 BACE1 SLC30A4 MAZ CDS1 PKP2 GSK3B MFNG DDX3X UBE2K ZBTB24 VAPB UPF3B LMO3 CEP85L STXBP5L HNRNPUL2 DDIT4 RIMKLA KDM3B CERK HDLBP KMT2D VDAC1 TGFBR1 MIS12 ADCYAP1 CBFA2T2 BEND3 WEE1 HLF EIF4E FGF7 KNG1 SATB1 PHF21A SELENOS OST4 PANX2 PURG NDST1 GLRB POLR3G ANK1 PPIF LZTS3 CCSER2 FHIP1B MEX3A CNPPD1 SLAIN2 ARK2C DCTN6 FAM53C CTSB NR4A3 GRIK3 GOLM1 KMT2A NUMB PHF19 FGF11 THSD7B TACC1 WT1 GEN1 ITGA9 CNTNAP1 ARHGEF33 SND1 C1orf226 SYNE2 ERGIC1 OCRL IDE OTUD3 SH3PXD2A PRMT2 SORCS1 PDE4A RPRD2 IRS2 TFAP2B DNAJC6 RAD23A SBNO1 GGACT G3BP2 S100PBP TMEM178B CUL5 VEZF1 SLC6A9 SOX6 SLC1A3 ARGLU1 GIGYF1 UBXN2B ATXN7 KPNA4 HES5 CGNL1 CLYBL SP1 DCAF10 LIN7C ZNF212 FRMD4A NT5C2 STRN3 SLC35F5 DLGAP1 NPAS3 ASB11 XIAP RELB DCP2 COXFA4 COMMD8 NDST3 CGGBP1 TNPO3 PKNOX1 EGR3 ERBB4 RAPGEF5 ZNF609 PPP1R2 PHLDA1 MAFG TMED9 DIP2B ALDH1L2 MAGI1 TRAF3 SLC36A1 ABHD13 DCBLD2 UBE2D3 IPO9 ATG14 PTAR1 PARP11 SLC4A4 POLE4 ZNF516 PSME3 BICRA FOXK2 NREP VMA21 CALM1 SMYD5 CDK13 SLC24A2 BICRAL TMEM64 GCOM1 OXR1 HCN1 ASH1L SLC25A15 MKNK1 OTP MEGF9 MFAP3 SLK RBMS1 TBC1D30 FBXO30 ONECUT2 LAD1 KLHL28 NRSN1 SOBP ACOX1 PODXL CADM3 UBE2V1 MAP4 USF3 KCNQ3 TCAF1 ZMYM2 CLEC12B PRKCI NFIA PIGA FAM168B NHS RNF20 POGK FBXL7 PHACTR2 CNN3 GPR155 ANO1 ELFN2 KANSL1L ADGRA2 POFUT1 BRD3 CALCRL LAMTOR3 SNRK PPIL6 NFATC2IP AKAP13 ARMC8 SNCA HYCC2 ELK1 PIK3CD MTUS1 MAPK1IP1L PI4K2A TLCD4 CPOX CCT4 TMEM98 RGS7BP ANXA7 FOXN3 ARID3B FOXM1 ZNF704 BCL11A HMGA2 STAMBP LRTM2 SLC12A2 NR1H2 KCNJ2 PAPPA FLRT3 ATXN1 ETV5 ERCC6 GDAP2 EFNA2 PIP5K1C SESTD1 ZNF507 FAM110B ABI2 PIM1 HSP90AA1 WDR82 ARIH1 SMC4 ERLIN1 RANBP17 CCDC43 MIX23 NDRG4 GFPT1 ZFAND1 PCDH7 TENT5C BLOC1S4 CACNG7 EHD1 UBE2G1 MARF1 LEMD3 STRBP RETREG2 GLCE EGFR RAPH1 CYTH3 GRIP1 NXT2 PLXNA1 TSC22D2 ATG4A BCR TANC2 PSEN1 RMND1 PIGH KIF1B PHAX RYBP CC2D1A SLC16A7 FBXW7 LAPTM4A ST8SIA1 CCDC28A LIMD1 RHBDL2 FBXO41 ADAM11 LUC7L3 EPHA3 CREB5 KCNH8 TMTC3 NUDT10 RBMS3 ANKRD12 SLC41A1 PPIL1 PPFIA3 NEBL SERTM1 KPNA1 NPAS2 ACAP2 ZBTB44 NFE2 CTDSPL ZBBX RRAS2 SOX5 GABRA1 SOX14 SORT1 PCGF5 PHACTR4 ZNF395 CAPS GSPT1 TNRC6A SLC22A23 EXD2 RBM24 FAM20B SPOPL UBR1 ACADSB CAPN6 RORB GIGYF2 NHLH1 NLGN2 DAZAP1 TNRC6B COL1A2 UHMK1 KPNB1 RAF1 JMY GID4 PPM1A GLI3 MECOM ZEB2 XPR1 RCC2 FGF9 BCAS1 EIF4EBP2 PCDH17 DNAL1 DLG2 CHMP7 LGALSL MFAP3L ATP6V1C1 FURIN MMS19 TMEM184A GPR180 SHANK2 WIPF2 THRB OS9 IRS1 ARCN1 ABL2 FNDC4 ZNF24 COL2A1 PDGFRA PDE4B NEUROD2 MAP3K9 RALGAPA2 CAMK2D STUM ULK2 PIK3R1 UBE2N SP4 SMARCA4 KCMF1 LACTB CDH6 WASF3 GCFC2 RASSF8 CLASP1 RAB3GAP1 ZNRF1 RAB5IF SHANK3 PPP4R1 FAM91A1 MYO5C ARID2 FUT9 REPS2 MECP2 RECK HIP1 SUSD6 NFAT5 JADE1 TBKBP1 ACSL4 ELOVL7 LURAP1L CELF2 GUCY1B1 EXOSC2 ITGB8 WAPL ZNF805 USP14 PPP2R2A ELMOD2 UBASH3B PPP2R5C AKAP12 GREM1 DNAJB2 INSIG1 IGSF8 WDR47 B4GALT6 CACUL1 ZDHHC3 TAB3 ZC3H6 MEX3C PCBP3 TFRC CACNB4 TMOD2 PEG3 NCOA1 GATA2 NOVA1 AKAP19 RPA1 ZFPM2 EXOC5 BCAP29 HERC4 EXTL3 SIX3 PHAF1 UBQLN4 KMT5A CPEB2 FADS2 FBXL17 CCNT2 PLCB1 IPO7 TRPS1 MCF2L2 KDM6B OSBPL5 FBXL19 PDXDC1 RRAGB MAPT PCDH9 TENM2 PIK3R3 TAB2 ODF2L MYT1L SC5D ZNF827 SMPD3 C11orf68 SOHLH2 SEMA4C ARHGEF12 POLR2M RXRA POU2F1 SMAD4 PHC3 APPBP2 CNRIP1 AFF4 GSE1 ADGRL1 CDH3 FBXW2 DCUN1D5 PGM2L1 LSAMP ZHX3 TTBK1 HECTD3 EFNB2 ZNF697 PI4KA CCSAP TBXT KDM7A CACNB3 APPL2 ANKRD44 REST TENM4 GLG1 TOB2 PLEC CHD3 RBFOX3 PAX6 DPYSL2 PIGR RNF141 SCN2B ZC3H4 CLASP2 ATRN PPP1R14B SETD7 CRLS1 ABHD2 PBX3 GRP PFN2 ZBTB18 RBPMS PTPRG TSC1 CNNM4 CSMD1 LRP6 FZD5 ADD2 CCDC178 ZDHHC9 SGK1 CHAMP1 SGMS2 CDK19 SLC25A10 PLEKHB2 SMG1 ZNRF2 CTDSP2 CORO1C NDN PCSK7 PLEKHA8 WASF2 LPP SLC39A10 BASP1 KSR2 SEMA6D TBC1D15 OGT SERAC1 IGF1R ANAPC16 SHC1 TBC1D5 DPP10 ADAT2 MEGF8 ATG7 UBR5 SREK1 ZBTB38 TRIM67 MIER3 LEF1 KCNA4 ZCCHC24 TMEM135 MOB4 VPS26A SLC25A12 TET3 TRIM44 RORA ZNF521 TRHDE PRNP TYW3 POGLUT3 ITGA2 MRTFA KLF13 OSBPL11 RAD23B TADA2B RTL9 KLF3 PLAG1 ABCC1 SERP1 PGCKA1 NOL4L DDAH1 PCYOX1 ZSCAN29 GAL3ST3 ARHGAP26 AAK1 RHOQ MAP7D3 TSPOAP1 AMBRA1 HERPUD2 KCTD7 LDLRAD4 GATAD2B ARL4C GTF2E1 MAP2 SIN3A NAV1 HOXD13 GXYLT1 EYA1 MINDY2 CECR2 KLF9 CSTF1 PPARA GLIPR1 RAPGEF1 SMARCD1 CPSF7

Column: srep19416-s1.xls-1_2_CyTargetLinker-Unnamed_16; srep19416-s1.xls-1_2_CyTargetLinker-Unnamed_17
Caption: Supplementary Dataset 1
Genes (991): GDF5 NR2C2 IRS2 SH3GLB1 CBX2 MFAP3L DPP10 PDGFRA GPR26 FOXN3 RAD23A ACOX1 SHISA6 CRLF3 ANKRD28 ABHD8 GPR155 SNTB2 CEP43 MCF2L2 RAD23B KPNB1 OSBPL5 CLASP2 RECK CUX1 PKDCC SMPD3 SHANK3 SMC4 ZC3H4 PRKAA2 MAPK1IP1L EXOSC2 DOK6 ZCCHC14 CTNND2 WDTC1 RXRA PODXL PPP2R2C TBC1D30 HDLBP STK38L DNAJC6 IPO7 POGK NHLH1 COMMD8 VWDE IRS1 CCNT2 NUDT8 ABCC1 AFAP1L2 SSX2IP PGM3 ZBTB22 FGF9 ARL4C HYCC2 CNNM4 TMEM94 PKNOX1 MINDY2 POLR3G ZNF652 ZEB2 NFIA HIP1 CPSF7 RGS7BP ELOVL7 TMOD2 PCGF5 LYSMD3 ZBTB44 TMED9 ZBTB40 HAP1 CHD7 KPNA6 ZNF516 ESR1 ZNF212 RRAS2 NLN PEX5 ZNRF1 PCDH9 KDM6B CCDC43 GCFC2 DPH6 EPPIN RPA1 TMEM135 CCSER2 LRRC8B ZXDB OGT GIGYF2 CTSB SLC6A9 ONECUT2 PGCKA1 MAP4 SATB1 PITPNM2 ACADSB HEPACAM PTPRU PIGH JADE1 TMX4 CACNB4 SMYD5 OCRL PRKCB NIPAL3 GRIK3 CNP OTX2 CNGB3 FBXO28 FBXL19 THRB ETV5 GABRA1 NAV1 PRICKLE2 MTUS1 SMG6 PRNP PIGR FLRT3 TADA2B ELK1 DCBLD2 TET3 FADD SLC12A2 POGLUT3 U2SURP CNRIP1 KBTBD8 CPLX2 UBQLN4 BCR NR5A2 KIAA1549 SEMA6D CCDC30 RNF144A CTDSPL RORA ARID2 LAD1 LSAMP AGPS LACTB RPAP2 MAFG SLC25A15 PLEC FGF11 CACNA1E LRRC1 TRPS1 LPP TBC1D5 ZNF827 BCORL1 ERG ADRA2B FADS2 AMBRA1 MEX3A RIPPLY3 MARF1 CBFA2T3 PDXDC1 UBE2H ATG4A FXR1 CDK13 GLI3 GEN1 ZBTB43 SLC1A3 ADGRL1 TBKBP1 SERAC1 HSP90AA1 WDR47 ST8SIA1 ALDH1L2 DDIT4 RAB5IF ZSCAN29 SETD7 MIS12 KLF16 CKAP4 NFAT5 TENT5C SAMD10 PCDH7 RCC2 FLRT2 ATP6V1C1 CDK19 MTMR3 BEND3 GSE1 SYNCRIP BEND6 STK11 ANKRD52 OST4 SKP1 APC2 ZNF148 GDAP2 BCL2L1 CALHM4 ANKH PURB PIK3CD SESTD1 SALL4 ZNF507 PPARGC1A OSBPL11 VAPB HLF EXD2 CGGBP1 ZDHHC9 CEP85L TSPOAP1 NFATC2IP PLAG1 RBM25 POLE4 KBTBD2 CUL5 ABHD2 EPB41 CCNY CCT4 CLEC12B FZD5 LEMD3 JMY ISL1 ATXN1 PHLDA1 VXN PGM2L1 PARP1 CRLS1 GIGYF1 UBE2Z FAM20B SREK1 SORT1 ZNF609 ARGLU1 RAF1 MECP2 IGF1R NOL4 KIF1B AKAP6 MED12L ADRA2C LARP4 BCAP29 STRN3 ZNF24 ZMIZ1 APPBP2 CACNG7 SBNO1 STAMBP NEUROD2 RNF6 COL2A1 ZNF521 SLC38A4 RAB35 C1orf21 TMEM120B SCN5A ANXA7 ATXN7 TMEM98 SRRM3 TBXT RELA PRMT2 TMEM26 SGK1 ENPP6 EIF4EBP2 CPOX MAU2 ERLIN1 NUDCD3 DCK SLC39A10 ROBO1 HIPK2 GXYLT1 FBXW7 ARMC8 ZMAT3 UPF3B MYT1L WWP1 ADAM11 NFE2 EYA3 RBPMS POU2F1 MAZ WAPL STUM KSR2 PPP1R14B PHAX MAGI1 PATL1 CAMK2D CELF2 PCYOX1 RNF20 EGR3 UBR1 HPN NOVA1 TCF12 S100PBP BCL11A CLDN8 TNRC18 TMEM184A RNF141 PDE4B PARVA UHMK1 GGT7 HNRNPUL2 SORCS1 USP14 ADGRA2 ZBTB18 CCDC28A SRSF1 MTRR SPAG9 PCBP3 GBA2 LDLRAD4 NUMB QTRT2 KDM7A TGFB2 RHOQ SMC1A ADAT2 TRMT13 RANBP17 ILDR2 SEMA4C PCMT1 ARHGEF37 PLXNC1 ITGB8 NDRG4 CNN3 PPP4R1 LARP4B DCUN1D5 ASXL1 NOL4L POFUT1 KMT5A PRKCI RYBP GLG1 DNAJB2 SHANK2 KCTD7 CREBBP DMXL1 TCF4 NFIB BACE1 VCL TFAP2B VMA21 BLOC1S4 MAP3K13 RASSF8 SLIT1 SAMD12 OGN SMG1 SLK DNAL1 DDX52 SMAD4 C5orf22 EYA2 ANKRD12 ZNF704 CHAMP1 SH2D5 GCOM1 TLCD4 RPRD2 PTPRG NUBPL HERPUD2 DIRAS1 LMO3 RASL10B CLASP1 TYW3 SHC1 MFAP3 TSC22D2 MIER3 NR2C1 ZNF395 SLC16A6 TENM2 LPGAT1 NFIX GID4 MLLT6 WT1 NPAS2 EIF2AK1 IPO9 RTL9 SLC25A12 SEPTIN10 SLC35F5 VDAC1 CADM3 COXFA4 EYA1 CREB5 DCTN6 KDM3B SP1 NECAB1 UBLCP1 NTNG1 NCOA1 PFN2 REPS2 CAMK2G ZNF697 CDH6 CALCRL RELB RREB1 CSTF1 SGMS2 FAM199X PALM2AKAP2 ARIH1 LIN7C PPP2R2A PARP11 FAM168B PPFIA3 EFNB2 FAM107B ZNF800 NUP153 GSPT1 SCAF8 GTPBP1 LRTM2 ATP2B2 TGFBR1 CC2D1A PSEN1 PHACTR2 VEZF1 ATPAF1 CALU SRGAP2 DCAF10 RBMS1 SOX14 SDK1 ADD2 ASB11 GGA2 LCLAT1 PPARA TAB3 LPCAT1 EXTL3 PIGA KLF13 RASSF3 SH3PXD2A SOX5 SLC22A23 HCN1 RBFOX1 RAPH1 MAPT HOXD13 FAM131B FOXM1 VPS26A SOHLH2 PBX3 UBE2V1 SYNGAP1 INPP5J TACC1 GINS3 TANC2 TSPAN2 PLP2 ADCY9 TLK1 SLC30A4 MEGF8 HERC4 CACUL1 ELMOD2 CSMD1 ASH1L PPIL1 CISH GRIP1 CSRNP3 PLEKHA8 PITPNA FBXL17 RBMS3 STRBP NT5C2 AAK1 FBXL7 SLC36A1 FGF7 GGACT RAB3GAP1 TNPO3 STIMATE UBR5 GLRB ZDHHC3 LUC7L3 PHF19 ARID3B WNT7A UBE3A LRRC59 RCHY1 ERCC6 PAN2 WIPF2 ANK1 GOSR1 SPTBN1 NPAS3 KIAA1549L FAM120C ZBTB24 MAP2 UBE2K GRP UBXN2B CAPS MFNG FUT9 KMT2A TRAF3 CA7 PPIF ANKFY1 HMGA2 ITGA9 ARHGEF33 MIER2 IGSF8 RBFOX3 TRIM67 KLF9 SH3D19 NR4A3 HPCAL4 SLC5A3 SEC14L2 ANKRD44 SMARCA4 ITPKC DACH1 NLGN2 SLC41A1 KLF12 ZC3H6 PLEKHB2 WEE1 ZFAND1 CALM1 PIK3R3 KCTD20 KLHL18 INSIG1 SOBP POU6F1 ZMYM2 RRAGB FBXL14 CTDSP2 KCNJ2 FBXO30 LTN1 FZD3 TMEM64 CCNP GUCY1B1 PARD6B CCDC178 COL1A2 CHD5 APPL2 TCAF1 F11R NDN MAPK4 SERP1 MECOM CENPP MIX23 MKNK1 NSD2 HOXA1 MEX3C TPCN1 PI4K2A GPR61 FURIN KIF16B NXT2 ARCN1 DAZAP1 ATP6V0A2 SFMBT2 NR1H2 DLG2 EGFR SIN3A ZFP91 ABI2 GLIPR1 PCSK7 SLC16A7 PIM1 FBXW2 GREM1 INO80D BRCA1 SYT6 PPM1A CLDN22 NREP KNG1 PLPPR5 CCL16 GBP5 DAZAP2 RAPGEF1 ANAPC16 GAB1 ADGRL2 SYT5 BMPR2 PHC3 WASF3 UBASH3B PRDM16 ALG9 SLC31A1 AHR PPP2R5C MAP3K9 EHF TGFBR2 RALGAPB ZNRF2 TBC1D15 BASP1 MBD2 AFF4 FAM91A1 RIMOC1 DNAJC5 NUDT10 AKAP10 DIP2B SKIDA1 FAM53C C1orf226 BRD3 BCAS1 CBFA2T2 TAB2 ZNF805 CORO1C PCDH11X RAB11FIP4 MYCBP CACNB3 EXOC5 DLGAP1 PEG3 PLCB1 SP4 ELFN2 ARHGEF9 KCNA4 NDST1 WWP2 RNF207 IGLON5 SEC23IP UBE2D3 FRMD4A TMTC3 TRIM44 KCNH8 NHS PGGT1B SACK1A DDX3X THSD7B PPM1D PTAR1 GATAD2B RHBDL2 ARHGEF12 CNPPD1 PCDH17 BICRA CTNND1 CYP19A1 GPR180 CAPN6 CCSAP G3BP2 TENM4 PI4KA ULK2 MRTFA FZD4 CDC14B ARHGAP26 OXR1 RB1 CLIP2 AGPAT3 ZCCHC24 ATG14 GTF2E1 ANO1 KCNQ3 CADM2 TRHDE CHD3 CPEB2 RAPGEF5 PDE4A PPIL6 SC5D CYTH3 OS9 ZFP90 SELENOS FOXK2 MAPKAP1 AKAP13 SLC24A2 CLYBL C11orf68 IPO11 IDE NDST3 CNTNAP1 PKP2 ABHD13 LRP6 HAS3 B4GALT6 GJC1 SYNE2 ZHX3 IL10 DIAPH3 SEMA4G SPATA2 PAX6 BDNF PIK3R1 LEF1 SPOPL ABL2 MKNK2 PDK4 EHD1 SLAIN2 HECTD3 TNRC6A ZDHHC2 LAMTOR3 ZNF398 FOXJ3 FHIP1B ORC4 PLXNA1 FNDC4 UMPS ENAH NEBL PAX2 STRN UHRF1 ACAP2 CERK PARM1 RETREG2 ZFPM2 CHMP7 TFRC SLC4A4 UBE2N SUSD6 NRSN1 CRY2 GFPT1 CD2AP IGF1 ATG7 PURG PAPPA NTM SLC38A2 EPHA3 TRIM33 MEF2D SCARB2 PPM1E TTBK1 XIAP DDAH1 LIMD1 CDH3 LGALSL AKAP12 PDE4D UGGT1 RPS6KB1 NRP1 PNRC1 ADCYAP1 ESRRG TOB2 GSK3B FCHSD2 GLCE ST6GAL2 RIMKLA BICRAL ITCH TNRC6B AGO1 PUS10 PANX2 CD164 XPR1 OTP ZBTB38 SNCA RAB11FIP5 PHF21A CNOT8 ACTC1 RYK PHACTR4 DPYSL2 NDFIP2 ZRANB1 UBE2G1 ADCY2 KLHL28 MAP7D3 SND1 ERBB4 SNRK TNK2 GOLM1 KANSL1L ZNF449 MYO5C PHAF1 GAL3ST3 EIF4E FAM110B MMS19 SIX3 ABCB10 PSME3 SLC25A16 RORB LAPTM4A ZBBX CPEB3 SERTM1 LAPTM5 MED13L SLC25A10 OTUD3 LURAP1L USF3 CGNL1 ATRN REST RALGAPA2 ACSL4 KLF4 AKAP19 MGAT4A CECR2 MEGF9 DCP2 PARD3 GATA6 WDR82 SCN2B SH3BGRL2 STXBP5L RSBN1 PPARGC1B PPP1R2 RBM24 KPNA1 SOCS7 IDS HELLS HES5 VEGFA KCNA1 ARK2C KCMF1 ITGA2 KPNA4 FBXO41 RIMS1 EFNA2 WASF2 CDS1 RMND1 RNGTT FBXO3 TSC1 ARID4A SPTY2D1 PIP5K1C ERGIC1 SCAI GATA2 KLF3 EXO5 CCNA2 ODF2L SOX6 BTBD7 SMARCD1

Column: srep19416-s1.xls-1_3_Intersection-ensembl
Caption: Supplementary Dataset 1
Genes (840): C5orf22 FLRT2 DNAL1 MEGF8 NFATC2IP NOVA1 CYP19A1 TGFBR1 RAB11FIP5 ARID4A XPR1 SNCA ITGA9 GPR155 PHAX SLC12A2 PCDH17 TBC1D30 KLF9 RIPPLY3 SLC1A3 FBXW7 WWP1 SGK1 ARID3B DPYSL2 RBM24 CACUL1 CC2D1A MED13L ISL1 C1orf21 SPAG9 MAPK4 DCUN1D5 RCHY1 ASXL1 FHIP1B MIER2 CGGBP1 PNRC1 TGFBR2 NEUROD2 EGFR STXBP5L NXT2 AGO1 OCRL U2SURP CADM3 KBTBD8 PLEKHA8 GIGYF1 SACK1A ZNF805 PARD3 AKAP6 RALGAPA2 TRPS1 LRTM2 CECR2 DDX3X CD164 GSE1 KLF13 SMC1A EIF4E RASSF3 PPARGC1A ZBTB44 ASH1L GSK3B PIK3R1 KDM6B HIPK2 ATRN ATXN1 GLRB ARCN1 NUDT8 ATP6V0A2 PIM1 ZNF652 ELK1 SLC38A2 MGAT4A APPBP2 LARP4B SDK1 STIMATE DNAJC5 SPOPL ZNF827 SOX6 UBE2K HLF ULK2 PI4K2A TMEM94 PAX6 HIP1 ABHD2 RNF20 NOL4L ARIH1 NFIX CEP85L MINDY2 ADAT2 CLASP1 COL1A2 IGLON5 PIP5K1C POLR3G DNAJC6 TPCN1 SATB1 RBM25 RIMOC1 DNAJB2 MOB4 RGS7BP MFNG MAP3K13 KSR2 GATA2 PAX2 RHOQ GAL3ST3 SMYD5 ARK2C DAZAP1 GCOM1 CALU WASF3 HERC4 NEBL ZNRF2 TBXT NUDT10 STRBP CREB5 FLRT3 MTMR3 INSIG1 USP14 CNPPD1 GPR180 ARID2 PANX2 CA7 ATPAF1 MAP7D3 UBE2G1 TBKBP1 SLC38A4 ZFP91 TNRC6A ATG7 GABRA1 BEND3 BDNF TACC1 PSME3 SLC30A4 HMGA2 DDIT4 EXTL3 PURG GPR61 LIMD1 RAPGEF5 PDE4D KPNB1 KCNH8 PDK4 RIMKLA NFIA CDK13 MKNK1 FXR1 LRRC1 MFAP3L PIK3R3 SERP1 CRY2 MAU2 RAPH1 PCYOX1 NDST3 ANKRD12 PAN2 EFNA2 PPARA SLC31A1 CSMD1 TMTC3 ETV5 ZBTB18 PAPPA TMOD2 STUM MIER3 MAP4 KNG1 ST8SIA1 ARHGAP26 DIP2B ITPKC PTAR1 NR5A2 ERG KIAA1549L GID4 MFAP3 PCDH7 ARL4C PPP2R2A SMAD4 CORO1C SALL4 PPM1A NOL4 KANSL1L NHLH1 IPO9 PHC3 APPL2 PLAG1 NUP153 MKNK2 RAB3GAP1 SEPTIN10 SH3GLB1 MAZ PCGF5 CHD3 DDAH1 NFIB SLC25A12 FRMD4A GLI3 ERLIN1 SLC41A1 EXO5 GREM1 AGPAT3 FAM168B SH3PXD2A BMPR2 POGLUT3 PLP2 BASP1 RBMS1 PRKAA2 UBASH3B MRTFA CDS1 PRNP TOB2 PIGA DOK6 MEF2D IGF1R ERGIC1 TANC2 IPO11 IPO7 UBE3A ZNF516 SND1 TGFB2 PARVA CSRNP3 TGIF2-RAB5IF ANKFY1 FZD3 ABI2 TRMT13 TNRC6B G3BP2 GOLM1 RB1 WASF2 CACNB3 PPFIA3 HOXA1 LZTS3 CKAP4 AGPS ATP6V1C1 SEMA6D SOBP PCDH11Y POU2F1 ARHGEF9 KLF3 RPS6KB1 KIF16B TAB2 KPNA6 ZBTB43 CCSER2 CLASP2 SSX2IP ELMOD2 PPARGC1B SKP1 PPP2R2C PPM1D PRDM16 LIN7C SLC5A3 UHMK1 OGT LEF1 GATA6 ZNF697 PDGFRA ERCC6 ZSCAN29 LSAMP POGK UBE2H CRLS1 LARP4 RETREG2 HEPACAM SCN2B UGGT1 ZC3H4 ST6GAL2 RORA SNRK ANKRD52 KLF16 CAMK2G EYA2 ZNRF1 CTNND2 KCNQ3 ESR1 MAGI1 FBXL7 GOSR1 SP4 CDK19 RAPGEF1 SLAIN2 JMY SLC24A2 PRICKLE2 RREB1 KMT5A SLC25A15 LAPTM4A TCAF1 DCTN6 ARMC8 MBD2 FZD4 CALCRL MAFG TRAF3 SMARCD1 CREBBP ZNF609 GTPBP1 EIF2AK1 ADGRA2 ARGLU1 KMT2A DCBLD2 TRIM44 S100PBP ADGRL1 ONECUT2 PARM1 TTBK1 KLHL28 PTPRG PRKCB RCC2 ZEB2 ATXN7 INO80D NAV1 INPP5J RBMS3 ITGB8 SLC35F5 PPP1R2 EYA3 CALM1 ZNF212 ACOX1 SPATA2 FAM20B RBFOX3 LMO3 IL10 FOXN3 IRS2 KPNA4 AFF4 SUSD6 PBX3 RPRD2 ZC3H6 EHF THRB ZDHHC3 ANKH PARD6B GLG1 ADD2 ZFPM2 ZNF800 ZNF507 SIN3A MECOM NR2C2 LRP6 PGM3 SIX3 NDST1 OTX2 ALDH1L2 CUL5 PPIF CCDC43 SMARCA4 ARHGEF33 ZBTB38 CERK PPIL6 NCOA1 TMEM178B PDE4A STRN TMEM120B VEZF1 RNF207 PLXNA1 CDH6 GXYLT1 SCN5A B4GALT6 CLYBL TET3 FCHSD2 NRP1 RIMS1 REPS2 GPR26 UPF3B FAM107B CTSB ABHD13 ZNF398 SCARB2 GFPT1 NSD2 KPNA1 FAM131B ZFP90 LEMD3 SREK1 TFRC CACNB4 SFMBT2 ZRANB1 ZCCHC14 TADA2B ANK1 KLF4 KCMF1 PLEC SEC23IP ITGA2 SH2D5 PDXDC1 CEP43 HSP90AA1 CHD7 TAB3 NDFIP2 EGR3 CCDC30 CCNA2 ANKRD44 ZHX3 ABL2 KCTD20 LPP GGA2 DAZAP2 OSBPL5 PHF21A PGCKA1 SHANK3 ANO1 SMPD3 WIPF2 PLXNC1 ZMAT3 CDC14B SPTY2D1 ZNF395 LRRC8B PLCB1 LRRC59 FOXM1 AKAP12 GLIPR1 CRLF3 NHS CBFA2T3 TLK1 ROBO1 HNRNPUL2 ZNF24 UBXN2B SKIDA1 FUT9 KDM7A RELA UBE2V1 NLN LDLRAD4 ADGRL2 VAPB RTL9 PDE4B PHLDA1 AMBRA1 FZD5 NR4A3 FBXW2 SLC36A1 SAMD10 BACE1 MAPT REST MAPK1IP1L SLC39A10 FOXJ3 GATAD2B MAP2 CELF2 KIAA1549 KDM3B TNPO3 CADM2 AKAP19 POU6F1 APC2 ZDHHC9 TCF12 ELOVL7 SP1 CCNY NUMB PLPPR5 EFNB2 TRIM33 RXRA FGF11 TMEM64 CGNL1 NPAS3 PFN2 ORC4 PURB RBPMS PKDCC BCL11A UBE2Z RYBP STRN3 VCL OGN FNDC4 ADAM11 TSPOAP1 PHAF1 FBXO41 LACTB NECAB1 ADCYAP1 ZMYM2 CACNA1E ZCCHC24 NFAT5 CHMP7 C3orf80 NUBPL TSPAN2 LGALSL IRS1 BCL2L1 RNGTT SEC14L2 BCORL1 FBXL19 NIPAL3 SHC1 TNK2 FAM120C ZNF148 KCNA1 PPP4R1 CTDSP2 WEE1 ZNF449 EPHA3 CAPN6 SORCS1 SAMD12 SLC25A16 NPAS2 FGF9 NTNG1 AHR RANBP17 POLE4 SPTBN1 PODXL USF3 KLF12 NREP PHF19 RAB11FIP4 UBR1 ELFN2 TFAP2B F11R EYA1 IDE RORB ANXA7 PSEN1 ZNF704 CHD5 LUC7L3 CAMK2D GRIK3 ADCY9 VXN SLC4A4 ITCH PGM2L1 EPB41 TMED9 THSD7B HOXD13 HAP1 ZBTB40 SHISA6 PHACTR4 ACTC1 WDR47 ACSL4 HDLBP PUS10 PRMT2 RYK KCNA4 WDTC1 SETD7 MEGF9 TENM2 ZNF521 AAK1 SLC22A23 DLGAP1 DPH6 OTP TBC1D15 GSPT1 PKP2 WAPL ANKRD28 WT1 TMEM135 DCP2 PLEKHB2 HERPUD2 MAP3K9 ARHGEF12 GLCE DLG2 CCNT2 MEX3A UBE2N KIF1B TYW3 OXR1 PEG3 LPGAT1 RASSF8 FOXK2 MEX3C GTF2E1 BTBD7 CYTH3 HYCC2 ANAPC16 ENAH CLDN8 FAM91A1 CBFA2T2 RNF141 CTDSPL SEMA4C SH3BGRL2 LPCAT1 RAB35 KCNJ2 EXOC5 ATP2B2 QTRT2 RBFOX1 PCSK7 MYCBP RRAGB ACADSB GIGYF2 KMT2D RECK JADE1 FURIN NLGN2 AKAP13 VDAC1 KLHL18 CHAMP1 HAS3 KBTBD2 MTUS1 CD2AP DMXL1 MYT1L SEMA4G PARP11 NTM SYT6 UBE2D3 DPP10 TSC1 BRD3 TENT5C PPM1E RAD23B PPP2R5C SBNO1 PITPNA ARHGEF37 RSBN1 MMS19 ABCB10 PIK3CD MECP2 ACAP2 TRHDE IGF1 GJC1 SLIT1 SRSF1 BICRA PHACTR2 GBA2 SHANK2 CPLX2 FBXO28 RALGAPB BCAP29 MED12L SCAI TENM4 PTPRU GDAP2 OTUD3 NDRG4 LCLAT1 HCN1 FGF7 OSBPL11 ERBB4 TRIM67 RAB5IF BRCA1 ZDHHC2 SGMS2 RNF144A GAB1 EIF4EBP2 PCDH9 TSC22D2 CNNM4 XIAP CCDC178 DIRAS1 SMG1 POFUT1 STAMBP WWP2 FBXL17 SYNCRIP WDR82 DCAF10 GGT7 PITPNM2 VEGFA ILDR2 ATG14 TCF4 FAM53C ESRRG LTN1 BCR CPEB3 ZMIZ1 CNN3 TNRC18 BICRAL CENPP LURAP1L PKNOX1 HPCAL4 SESTD1 FAM199X CPEB2 TMEM26 CNTNAP1 RAF1 CTNND1 UBR5 FBXO30 SORT1

Column: srep19416-s1.xls-1_3_Intersection-label; srep19416-s1.xls-1_3_Intersection-Matching_Attribute; srep19416-s1.xls-1_3_Intersection-name
Caption: Supplementary Dataset 1
Genes (854): HERC4 USP14 PTAR1 FHIP1B ERCC6 NFIX DOK6 RIMKLA NPAS3 NEBL CCNY GTF2E1 HPCAL4 INO80D FXR1 SETD7 HDLBP RCHY1 CDS1 TNRC6B HOXD13 CPEB3 TPCN1 TRAF3 ZNF697 NUBPL CCL16 NPAS2 CACNB4 GATA2 CRLS1 DDX3X CCNA2 LDLRAD4 KLF16 CNPPD1 REPS2 OXR1 KIF16B THSD7B RPS6KB1 UBXN2B U2SURP UPF3B PKDCC KCMF1 ISL1 PRICKLE2 NFIB KDM7A SIX3 CCDC30 FZD3 SNTB2 SLC39A10 PAX2 DCUN1D5 LGALSL ADGRL1 RORB SUSD6 PPARGC1B AKAP19 ZBTB44 PCGF5 LRP6 POGLUT3 SORT1 LTN1 CTNND2 ANAPC16 MED12L MBD2 TET3 NRP1 PHC3 EPB41 ZEB2 RREB1 PNRC1 VEGFA PTPRG ANKFY1 GSK3B CADM3 LRTM2 CA7 SPATA2 CACUL1 GGT7 RCC2 ARIH1 TADA2B CTSB SMC1A CENPP PLP2 ZFPM2 NOL4L PANX2 STXBP5L RBFOX1 TMEM94 DPP10 MED13L FBXW7 CAMK2G SALL4 IL10 EXOC5 SREK1 KLF12 BICRA TBKBP1 ARL4C RYK LUC7L3 LMO3 ARMC8 RAB11FIP4 DDX52 KLF13 SH2D5 SGMS2 CUL5 AKAP12 TGFBR2 OTUD3 FBXO28 FNDC4 NFIA PPM1A CHD3 PALM2AKAP2 SLC30A4 FLRT2 TCF4 AGPS TNRC6A TAB3 RSBN1 GOLM1 NXT2 ZDHHC9 EYA2 ANKRD44 PARD3 RNGTT SCN2B NUDT8 RBMS1 EIF4E SMPD3 CUX1 CNP AFF4 PLEKHB2 UHRF1 ZDHHC2 CRY2 MAP2 ZNF827 CNN3 SYNGAP1 FUT9 MAPK4 NEUROD2 FOXJ3 G3BP2 NIPAL3 ALDH1L2 RAB11FIP5 NDFIP2 TACC1 PLXNA1 ULK2 CHAMP1 ACADSB UHMK1 PCDH9 TCAF1 CPEB2 ATXN1 FAM53C ZHX3 SATB1 PGM3 SMYD5 SHANK3 VDAC1 SPAG9 ARHGAP26 TFAP2B NCOA1 SLC25A15 GIGYF1 SHC1 GJC1 ST6GAL2 MEGF9 TMOD2 CNNM4 ATG14 CCNT2 FRMD4A ZC3H6 EGFR HERPUD2 ITGB8 MEGF8 IRS2 PGM2L1 PRDM16 PCYOX1 TMEM120B UBE2H RETREG2 CD2AP FAM199X ZNF805 ORC4 LRRC1 APPBP2 NSD2 MLLT6 LPGAT1 PTPRU TBC1D15 SMAD4 RBM24 AMBRA1 STIMATE PITPNA CTNND1 KPNA6 ERLIN1 QTRT2 FOXK2 ADCY9 UBE2K S100PBP DIP2B ZNF652 NTNG1 RBM25 UBE2D3 CTDSP2 CLIP2 RAB5IF FBXW2 SEMA6D CC2D1A ADRA2B HNRNPUL2 ESRRG ACSL4 RBPMS EGR3 PAX6 JADE1 KIAA1549 EIF2AK1 SRGAP2 SLC24A2 ARHGEF33 GBA2 KSR2 PARVA SERP1 FAM131B PPIL6 USF3 TRIM67 RNF207 PRMT2 SLC31A1 EHF VAPB SBNO1 LRRC8B POLE4 BCAP29 DCP2 PAN2 SH3BGRL2 ROBO1 LARP4 ANKRD12 RPRD2 CERK PDE4D VCL KBTBD2 ASH1L NDRG4 RAPGEF1 ADD2 SLC12A2 EFNB2 LSAMP PPP2R5C DNAJC6 EXTL3 GAL3ST3 LIMD1 CELF2 UBE3A BASP1 KCNH8 GAB1 LCLAT1 IDE SIN3A C5orf22 PUS10 MEX3C ADCYAP1 ACTC1 CYP19A1 UGGT1 BCL11A LIN7C TRHDE NTM KLF9 C1orf21 RASSF8 CEP85L ARGLU1 PPARA ZMAT3 CPLX2 MFAP3L GOSR1 TSPAN2 GIGYF2 MYT1L ZBTB38 ZMIZ1 DCBLD2 RECK ANO1 KMT5A PI4K2A FBXL19 ZNF521 GPR26 CSMD1 INPP5J ARID4A ABHD2 CALM1 MECOM KDM6B CBFA2T2 ARHGEF9 ZNF609 RELA TYW3 IGF1 SAMD10 TRIM33 CEP43 TGFB2 SLC5A3 GGA2 PPM1D SHANK2 STUM SPTBN1 REST KNG1 MAZ PDE4A ARHGEF37 NOL4 ITGA9 LEMD3 BCR ADGRA2 FGF9 GLRB DMXL1 OSBPL11 GPR180 FGF11 SOX6 MEF2D GLG1 TNK2 IGLON5 OTX2 CDC14B PIK3R3 DCAF10 MYCBP IPO7 UBE2G1 MFNG BTBD7 BRCA1 JMY ASXL1 DIRAS1 ZNF24 EPHA3 RAPH1 LRRC59 ZNF800 PKP2 ENAH ATP6V0A2 ITCH PCDH17 HMGA2 CGGBP1 MAGI1 SFMBT2 PDGFRA MKNK1 SKP1 SLC38A2 TCF12 ZSCAN29 CHD5 ZNF449 GABRA1 KPNB1 WDR82 IPO9 TNRC18 PLCB1 SOCS7 TENT5C ACAP2 ERGIC1 TMTC3 ETV5 ANK1 WDR47 GXYLT1 SESTD1 SNRK NHLH1 SMARCA4 ZBTB18 APPL2 HCN1 PHLDA1 PURG RXRA UBASH3B SLC22A23 SDK1 F11R VXN MAP3K13 CDH6 PODXL NLGN2 ELOVL7 ZBTB22 MKNK2 ZRANB1 SCAI AAK1 MTMR3 CREB5 MAFG UBE2V1 NFAT5 XIAP WASF2 RAF1 GPR61 KANSL1L PHACTR2 PRKCB PIP5K1C RTL9 CLYBL SKIDA1 SRRM3 FBXO41 SOBP RASL10B BMPR2 XPR1 BICRAL RIMOC1 PDXDC1 AGO1 ZNRF1 KLHL18 TMEM135 MGAT4A PSME3 TAB2 SLIT1 SLC16A6 SND1 SH3PXD2A ABL2 ANXA7 DNAJC5 EYA3 CALU ZNF212 LPP ELK1 RORA CDK19 SMG1 FBXO30 PPP2R2A LARP4B LACTB RALGAPB CYTH3 APC2 CBX2 TENM2 PPFIA3 HIP1 NUP153 AKAP6 TOB2 CECR2 NOVA1 THRB ANKH NUDT10 HSP90AA1 MAP7D3 DNAL1 PCDH11X VEZF1 ESR1 TMEM26 FBXL7 OSBPL5 KLHL28 DPYSL2 HLF PDK4 NLN GTPBP1 CAPN6 DLG2 MIER3 BCORL1 WWP2 LURAP1L POU6F1 WEE1 RAPGEF5 NREP ZMYM2 DPH6 MINDY2 SP4 CD164 ZDHHC3 NR4A3 GLIPR1 WAPL GREM1 RBFOX3 SMARCD1 HEPACAM ATRN STAMBP GFPT1 ALG9 OCRL GLI3 B4GALT6 FAM91A1 RAD23B SPOPL DDAH1 ZFP90 LYSMD3 NDST1 DAZAP1 ADGRL2 POLR3G TLK1 CACNA1E PAPPA ARK2C UBR1 ADAT2 ARID3B TENM4 PHACTR4 KCTD20 ELMOD2 RRAGB ZNF398 FGF7 MRTFA RAB35 RAB3GAP1 PSEN1 STRBP FURIN PLEC KLF4 IRS1 TRMT13 PPP4R1 PPIF EIF4EBP2 CREBBP GDAP2 STRN PPP2R2C GLCE GSPT1 TTBK1 RIMS1 MAPK1IP1L ABCB10 MAP4 IPO11 SLC1A3 CHD7 ERG CRLF3 PBX3 CNTNAP1 PARP11 GPR155 KLF3 GCOM1 ZNF516 GATA6 POGK HIPK2 TRPS1 WDTC1 ACOX1 NFATC2IP MAP3K9 ARHGEF12 FLRT3 SYNCRIP ATP6V1C1 MAU2 TSPOAP1 ABHD13 CGNL1 ADAM11 MAPT KCNJ2 CCDC178 KPNA1 WT1 PFN2 KIAA1549L DDIT4 PHAX COL1A2 FCHSD2 SSX2IP SLC38A4 SEC14L2 FAM120C BCL2L1 ZCCHC14 GRIK3 SLC41A1 ZNF395 RNF144A ELFN2 PURB TRIM44 DAZAP2 ANKRD52 CLASP1 PIGA KCNA4 TBXT HAP1 DACH1 SP1 PIK3CD PRNP TGFBR1 ABI2 ATPAF1 PCSK7 OGT RGS7BP LPCAT1 OGN POU2F1 SNCA PIK3R1 PPARGC1A ZNF507 ONECUT2 ARID2 SYT6 ZNF148 UBR5 ARCN1 EFNA2 ZBTB43 FOXN3 PLPPR5 PARD6B MECP2 FBXL17 ATP2B2 PCDH7 INSIG1 CTDSPL KMT2A ITPKC PHAF1 MFAP3 MIER2 NHS GSE1 EXO5 NUMB FAM107B TSC22D2 LEF1 AGPAT3 SLC4A4 FZD5 WIPF2 FOXM1 RBMS3 FAM20B SCN5A PLEKHA8 FAM168B SEMA4G WASF3 DCTN6 PKNOX1 PLXNC1 CLDN8 HYCC2 AHR CALCRL PRKAA2 CCSER2 PGCKA1 PLAG1 SLC36A1 SHISA6 UBE2Z PDE4B KBTBD8 CAMK2D ZBTB40 FZD4 KIF1B RALGAPA2 ATG7 BEND3 TSC1 MMS19 PHF19 DLGAP1 TANC2 STRN3 CACNB3 HOXA1 AKAP13 ZNRF2 KCNQ3 LAPTM4A RIPPLY3 SLC25A12 PITPNM2 UBE2N EYA1 BRD3 NR2C2 PPP1R2 SLC35F5 OTP TMEM64 KDM3B ZNF704 HAS3 NECAB1 RNF20 TFRC SEC23IP CADM2 SAMD12 PHF21A ITGA2 GID4 SACK1A DNAJB2 RASSF3 KCNA1 PEG3 SLAIN2 CLASP2 ERBB4 SLC25A16 SPTY2D1 ZFP91 CKAP4 PPM1E KPNA4 ZCCHC24 BDNF ATXN7 CHMP7 CORO1C SRSF1 PIM1 ILDR2 WWP1 RHOQ POFUT1 MEX3A MTUS1 TBC1D30 CBFA2T3 ST8SIA1 NDST3 SEMA4C CDK13 ANKRD28 ZC3H4 RNF141 TMED9 SGK1 TNPO3 PARM1 CSRNP3 CCDC43 NAV1 RB1 GATAD2B SH3GLB1 BACE1 SORCS1 IGF1R RANBP17 NR5A2 SCARB2 RYBP
